Paper: PMC12608497
Gene lists read by software from the paper's tables and supplementary files (Rummagene). Names were converted to human gene symbols, whatever the organism studied; row order is not kept.

Column: ijms-26-10759.nxml-Table_1-Gene; ijms-26-10759.nxml-Table_3-Gene
Genes (6): ABCA1 CYP46A1 ABCB1 APOE LRP1 ABCA7
